Paper: PMC5749683
Source: Rummagene, which extracts columns of genes from supplementary tables. Genes are given as human symbols even where the study used another organism, and not in the table's order.

Column: pone.0189498.s011.xlsx-Top_B_GWAS_Ichip_SNP_level-S11_Table_A_catalogue_of_genes_identified_in_African_Americans_as_harboring_SNPs_at_p_10-3_in_either_GWAS_or_Immunochip_data
Caption: African Americans, and this made the results less comparable. The results are presented in S6–**S11**  A catalogue of genes identified in African Americans as harboring SNPs at p<10−3 in either GWAS or ImmunoChip data.(XLSX)  Click here for additional data file
Genes (495): DNAJB9, HDAC9, LCE1E, DEFB127, C5, OLAH, RECK, FTO, ZFP90, TMEM234, P2RX6, SHROOM3, FOXK1, CXCR4, CDH5, PTCD2, COL27A1, TMOD2, METAP2, COPE, TAFA5, KPRP, CR2, ULK4, INS-IGF2, BANF2, CCAR2, SLC12A1, MED15, BLOC1S3, TMC2, GSX1, PCDH1, ATXN1, ITM2B, FBXO47, LCE1B, PSMB7, AK5, CNTN5, ERG, XKR4, ELMOD1, INS, PSMD5, CTNNA2, HOMER3, SUPT20H, TMEM71, PTPN22, PCOLCE2, DKK2, DECR1, NDUFAF5, ALPK2, NFKBIA, ELF3, ITGA11, CAMK2A, EPC2, MRPS27, TH, GTF3C1, PCP4, ESF1, ARSI, LHFPL6, TNP2, GTF2H5, MUCL1, GLIS1, KLK2, PDLIM2, OR2S2, P2RX2, TASOR2, RHBDF2, THAP7, DRD2, UPF1, SUCLG2, PAK4, CCN5, DUT, TMEM45A, ATOH1, MAGI2, TMEM244, PINX1, SUPT7L, SCG3, SFTPD, DPM3, GRM3, VAPA, GPATCH2, PATJ, FAT4, ASPRV1, CYSLTR2, CYP7B1, UNC13B, SNRPB, GPR139, FAM184A, MGAT5B, RBFOX1, GRXCR1, GALNT2, ADGRG3, KATNIP, SUSD1, ADAMTS14, RAB22A, NFASC, APCDD1L, MAN1A1, TRIM46, MXD1, NKPD1, MRPL28, SYBU, ROBO2, KPNA3, DMRT2, ERCC6L2, QSOX2, CDIN1, EIF3L, THAP5, OR2AG2, EFNA4, IBTK, LCE1A, MRTFA, RUNX2, CEP126, OR6A2, TTC12, NFATC2, PIK3R3, DMRTB1, TMTC2, IGF2, HSPA14, TRIM29, LRRC7, MACROD2, CAMKV, NKAIN2, EPHX2, A4GALT, MED13L, EGFR, ZNF648, CRHR1, CSNK1A1L, RIMS4, ZDHHC17, GDF1, ADAM12, LASP1, TRAIP, CDNF, TRAF1, POLR2F, LSAMP, COMMD10, SLC50A1, STK35, MICAL2, GC, PSMA8, LAPTM5, MORF4L1, FGF3, PRKAA2, AGAP1, IL4R, DDX49, LCE1C, LCE1D, VAPB, UBE2O, WFDC2, PLPP3, EFNA3, BPNT1, DEFB128, ZC3HC1, ADGRV1, LHX3, CTSH, APOL3, IQCC, MAP3K4, SPINT3, NRG3, MRPL17, CYB5R3, EBPL, CLEC16A, CR1L, KYNU, VWA8, TMEM245, ALAD, PXYLP1, BCL11A, LARGE1, TMEM176A, SOX10, LRRTM1, C11orf16, ANKK1, IKZF2, CES5A, ACVR1, KLK6, ASB13, SMPD3, C22orf23, SNX29, AKIP1, CDH13, RUNX1T1, PPP1R9B, LCE1F, KDM4B, PREP, RAB11FIP3, PARVA, CLDN18, SERAC1, CHRNA7, NOBOX, UNC5C, FAM167B, CYGB, INKA1, P2RY2, CSMD2, NTRK2, EAF2, IL7R, ERBB4, SLC23A2, CSRP2, KLK5, ANXA1, PRSS35, WWOX, SPPL2C, WFDC6, DAB1, RXRA, PRKN, DNAAF11, SUPT3H, OSR1, KCNU1, SPEF2, GRID1, NECAB1, TXNDC2, POLE3, CAPN13, KLK4, ZCCHC14, BIN3, IQCB1, PGR, PSME4, CELSR1, OSGIN2, PDE1A, P2RY6, ISCA2, NCEH1, SGCG, PRCD, EXOC6, LYSMD2, RPP38, MARK3, ACTN2, SLC7A4, CHL1, HNRNPR, SLC12A5, KCNK15, UBA7, SNAP91, LTBP2, CNTN3, NID1, NBN, SCN3A, SAMD14, ATP2B2, CSMD1, RCBTB1, RAB3GAP2, AXIN1, PHF19, KIF26A, ETNK1, CFAP95, SLC39A12, SHANK3, CDC42EP3, RB1, HLCS, DSEL, NME4, PRP4K, IARS2, CPO, SDK1, SOX7, NOL10, SLC38A1, PRPSAP1, EXOC2, CEP152, GPR55, AP3B1, TMEM9B, TMEM176B, TMEM230, PHACTR2, BDH1, ST8SIA1, FLT1, GPAM, LDLRAD3, TRHDE, GPN1, ASPA, MAST2, TECTB, ACBD7, SPATA22, ZP4, PAN3, EXOSC8, SLC7A11, DEFB125, CDCA7L, WDR31, KCNIP1, ITGA3, ABCB4, RCBTB2, MYO3B, REG4, PGAP6, C1orf94, TM2D3, EBAG9, SLC39A11, SOX6, CLDN23, FRAS1, DNAH11, PRM3, DMRT3, ATG5, AANAT, SNRNP27, LDLRAD4, TPK1, ZNF343, SH2D4B, ACTR2, DRC7, EFNA1, DZIP1L, EXOC3L2, TINAG, TRPV3, TSHZ3, EPPIN, TRAPPC6A, C9orf43, MTAP, NPC2, FRRS1L, APOL4, TCERG1L, SS18, ADAM15, CCDC28B, CROT, UBE3A, DCST1, SPHK1, RGMB, CDYL2, HDAC1, HP, BSPRY, TARS3, CDH12, CCDC121, ACSM6, OSBPL10, PDLIM1, ADGRG1, PRKCE, OAF, DEFB126, GPC5, RGS7, KRTCAP2, RADIL, COBL, SORBS1, PELI2, ALG5, RYR2, NCOA5, SYT17, HMGCS2, PDK2, BBX, MICALL1, A4GNT, MAML2, DDR2, ASCL3, DCDC2B, CR1, DECR2, EGR3, PSMA6, SLC22A23, NELL1, TENM4, MAPT, SLC4A1AP, DHODH, LIN28B, KATNB1, ARHGAP42, BMP7, TAFA1, MMP9, MST1R, AIFM3, NMT2, CNTN4, PRKCA, SGCZ, RNASEH2B, DKK3, PHTF1, DDX10, AP5Z1, LZTR1, TCERG1, RSBN1, COL13A1, PHACTR3, MECOM, C8orf58, ANGPTL5, HDHD3, ZNF512, KSR2, TBATA, EIF3I, LCK, OR2AG1, EPHB2, ARL11, USP44, SUV39H2, PPA2, PLXNA2, EPRS1, ANGPT1, SLC10A7, SLC2A13, NRIP3, BHLHE40, CHCHD6, ITM2C, SOCS1, CES1, ATP12A, POLE, TNFRSF13B, MAST4, TRAPPC9

Column: pone.0189498.s005.xlsx-Supplementary_Table_1-S5_Table_The_top_genes_selected_based_on_SNP_level_analysis_p_10-3_of_Immunochip_data_in_African_Americans
Caption: top genes (27 independent regions) selected based on SNP level analysis in African Americans (**S5 Table**)  The top genes selected based on SNP level analysis (p<10−3) of ImmunoChip data in African Americans.(XLSX)  Click here for additional data file
Genes (62): CROT, C5, AXIN1, EFNA3, CLEC16A, EFNA1, ISCA2, ABCB4, LCE1C, SPEF2, CTSH, RSBN1, DPM3, LHFPL6, EFNA4, CR2, MORF4L1, TNP2, SLC12A5, RAB11FIP3, PTPN22, PHTF1, UNC5C, LCE1B, MMP9, CFAP95, DCST1, ACTR2, NME4, LCE1F, PHF19, LCE1E, IL7R, PINX1, TMEM176A, NCOA5, PRM3, LTBP2, KRTCAP2, MAML2, TRIM46, LCE1A, CR1, GRID1, SOCS1, MRPL28, PSMD5, SGCG, SMPD3, WWOX, SOX7, DECR2, TCERG1, ZFP90, SLC50A1, TRAF1, NPC2, KPRP, TMEM176B, LCE1D, ADAM15, PGAP6

Column: pone.0189498.s009.xlsx-B_SNP_GWAS_and_W-S9_Table
Caption: both Whites and African Americans in the gene-level analysis. The results are presented in **S9 Table**  (a) The genes identified in the GWAS of African Americans as harboring most significant SNPs (p<10−3), with the genes at least nominally significant at the gene level in both African Americans and Whites shown at the top.(b). SNPs nominally significant in both African Americans and Whites.(XLSX)  Click here for additional data file
Genes (471): PTPN22, CSMD2, ZFP90, DDR2, EXOSC8, DMRTB1, PPP1R9B, BHLHE40, GALNT2, HNRNPR, USP44, ELF3, CR1, PRKAA2, PIK3R3, QSOX2, AIFM3, SLC4A1AP, SUV39H2, MRTFA, OR6A2, ETNK1, CELSR1, SLC12A1, ASCL3, VAPA, TMOD2, ALPK2, PATJ, ASPA, RAB22A, SAMD14, KSR2, CDNF, SH2D4B, DECR1, GTF3C1, OR2S2, TECTB, COMMD10, NBN, SPHK1, P2RX2, CLDN18, BBX, DMRT3, DRD2, APCDD1L, EXOC2, RB1, HOMER3, TMEM234, SNRPB, P2RX6, DEFB128, HSPA14, ANGPTL5, COBL, SPATA22, DEFB125, SOX6, UNC13B, TMEM230, RBFOX1, KPNA3, PDLIM2, TNFRSF13B, TRAIP, TPK1, CDC42EP3, MED13L, LDLRAD3, FLT1, RCBTB1, CXCR4, SHANK3, PDLIM1, FAT4, GPR55, AP5Z1, DHODH, EGR3, RSBN1, TBATA, PRSS35, KLK5, REG4, RGMB, DCDC2B, BANF2, BMP7, GPATCH2, PARVA, PGR, ADAM15, ANXA1, PHF19, GSX1, LCE1A, KYNU, DDX49, ACVR1, HMGCS2, LCE1E, ADGRV1, ROBO2, MYO3B, UNC5C, METAP2, CYGB, TMEM245, SOX10, PAK4, IQCC, FRRS1L, STK35, OSBPL10, SPINT3, ULK4, LRRTM1, INS-IGF2, ST8SIA1, DUT, PHACTR3, CAPN13, PXYLP1, NCEH1, RIMS4, RPP38, LCE1B, OSR1, PSMB7, DNAAF11, SLC22A23, GLIS1, COL13A1, CCN5, PDK2, OLAH, CNTN5, TH, KLK6, DKK3, INS, NID1, CCDC121, C5, ALAD, RECK, TRIM29, LASP1, KCNK15, C1orf94, POLE, FBXO47, ACSM6, KLK2, C11orf16, VAPB, MAN1A1, FAM167B, AGAP1, EXOC3L2, IL4R, SCG3, ABCB4, CHRNA7, GPAM, CSMD1, NECAB1, EBAG9, CYB5R3, AANAT, SMPD3, BDH1, ASB13, RGS7, CNTN3, AKIP1, HDAC1, SHROOM3, ERBB4, CPO, POLE3, CSNK1A1L, HP, CR1L, CDH12, RAB3GAP2, ANKK1, TAFA1, LRRC7, MUCL1, TAFA5, SLC39A12, MED15, MACROD2, LYSMD2, ARHGAP42, PCOLCE2, SLC50A1, EPC2, TSHZ3, CEP126, ATXN1, ADGRG3, DRC7, MECOM, A4GNT, SCN3A, UPF1, WDR31, SLC38A1, NRG3, ZNF648, ZDHHC17, FOXK1, CAMKV, P2RY2, CROT, DEFB126, APOL3, TXNDC2, NRIP3, IL7R, LHX3, SUPT20H, BSPRY, PRKCA, GDF1, RHBDF2, SLC7A11, SGCZ, DKK2, LCE1D, MST1R, INKA1, ATP2B2, ACBD7, TMEM176A, NFATC2, ALG5, WFDC2, CCDC28B, VWA8, BPNT1, PRKCE, SLC2A13, ESF1, PSMA6, GPC5, SPEF2, PLPP3, ITGA11, PRPSAP1, ITM2C, GC, ZC3HC1, SNAP91, IBTK, MAML2, PREP, CEP152, ARL11, PSMD5, EPPIN, SYBU, BLOC1S3, DPM3, EPHB2, MICAL2, ADAMTS14, PTCD2, GPR139, LSAMP, IQCB1, MTAP, C22orf23, TRHDE, TRAPPC9, THAP7, CTNNA2, ADGRG1, GRM3, APOL4, LHFPL6, MICALL1, CRHR1, EIF3I, PLXNA2, DSEL, EPRS1, LCK, EAF2, POLR2F, TRAF1, CYSLTR2, IKZF2, AP3B1, PCP4, PAN3, KLK4, TRAPPC6A, C8orf58, HLCS, DAB1, CES1, SPPL2C, NELL1, NDUFAF5, PRKN, KRTCAP2, NFKBIA, DDX10, SNX29, ITGA3, NOL10, TTC12, KCNIP1, SERAC1, SUPT3H, ASPRV1, WFDC6, PRCD, ZCCHC14, OSGIN2, RUNX1T1, BIN3, TARS3, TMEM45A, LARGE1, EFNA1, OR2AG1, EFNA4, DNAH11, TMEM244, ZNF512, CDIN1, PDE1A, MAPT, PCDH1, TRPV3, CDYL2, EXOC6, XKR4, NOBOX, RNASEH2B, IARS2, ERG, KPRP, AK5, SORBS1, NTRK2, NKPD1, UBA7, SUSD1, ACTN2, DZIP1L, COPE, ARSI, KIF26A, EBPL, PRP4K, COL27A1, TMEM9B, GRID1, UBE2O, RCBTB2, ZNF343, MGAT5B, HDAC9, MAGI2, TMC2, ADAM12, FGF3, TCERG1L, CNTN4, PELI2, ITM2B, NMT2, MARK3, MRPS27, PSME4, CLDN23, CSRP2, LZTR1, SLC39A11, SUPT7L, FRAS1, TRIM46, MRPL17, A4GALT, EFNA3, SS18, FTO, TMEM176B, SLC10A7, DEFB127, GRXCR1, CHCHD6, LIN28B, DNAJB9, SGCG, KDM4B, ATG5, HDHD3, MAST2, GTF2H5, OAF, FAM184A, EPHX2, SNRNP27, LDLRAD4, SDK1, MAST4, CAMK2A, SYT17, SUCLG2, ERCC6L2, SFTPD, ANGPT1, C9orf43, P2RY6, ATOH1, KATNB1, CR2, PPA2, ZP4, GPN1, MXD1, ATP12A, KATNIP, CYP7B1, MAP3K4, LCE1F, PHTF1, EIF3L, CDH13, DCST1, CHL1, LAPTM5, DMRT2, TMEM71, NFASC, TMTC2, THAP5, CDCA7L, SLC23A2, PHACTR2, CES5A, PSMA8, CCAR2, BCL11A, RXRA, KCNU1, TENM4, CDH5, TINAG, EGFR, RADIL, OR2AG2, SLC7A4, RUNX2, TM2D3, NKAIN2, UBE3A, TASOR2, ELMOD1, RYR2, IGF2, LCE1C

Column: pone.0189498.s004.xlsx-Sheet1-S4_Table_A_catalogue_of_genes_identified_for_ATA-positive_SSc_in_Whites_as_harboring_SNPs_at_p_10-5_in_either_Immunochip_or_GWAS_data
Caption: gene-level analysis of clinical phenotypes (S1 and S2 Tables) and antibody subsets (S3 and **S4**)  A catalogue of genes identified for ATA-positive SSc in Whites as harboring SNPs at p<10−5 in either ImmunoChip or GWAS data.(XLSX)  Click here for additional data file
Genes (8): TLR1, EFCAB12, METTL22, IFT122, P2RX1, TNPO3, MBD4, TLR10

Column: pone.0189498.s010.xlsx-Top_B_Gwas_Ichip_gene_level-S10_Table_A_catalogue_of_genes_identified_in_African_Americans_gene-level_analysis_of_either_GWAS_or_Immunochip_data
Caption: also catalogued genes identified in African Americans either in GWAS or ImmunoChip gene-level analysis (**S10 Table**)  A catalogue of genes identified in African Americans' gene-level analysis of either GWAS or ImmunoChip data.(XLSX)  Click here for additional data file
Genes (22): C5, TCERG1, SNAP91, DECR2, UNC5C, SCN4B, CHCHD6, MRPL17, TRAF1, MRPL28, PHF19, BCL11A, SCN2B, SYBU, CLEC16A, RAB11FIP3, SLC7A11, ABCB4, NME4, PLCG2, EBAG9, PGAP6

Column: pone.0189498.s001.xlsx-Sheet1-S1_Table_A_catalogue_of_genes_identified_for_limited_SSc_in_Whites_as_harboring_SNPs_at_p_10-5_in_either_Immunochip_or_GWAS_data
Caption: In the gene-level analysis of clinical phenotypes (**S1**)  A catalogue of genes identified for limited SSc in Whites as harboring SNPs at p<10−5 in either ImmunoChip or GWAS data.(XLSX)  Click here for additional data file
Genes (16): IDUA, DGKQ, SLC26A1, CFAP36, FCGR2C, TLR10, TNPO3, EXOC2, FCGR3B, IRF8, TMEM175, IRF4, IRF5, STAT1, STAT4, TTC8

Column: pone.0189498.s003.xlsx-Sheet1-S3_Table_A_catalogue_of_genes_identified_for_ACA-positive_SSc_in_Whites_as_harboring_SNPs_at_p_10-5_in_either_Immunochip_or_GWAS_data
Caption: In the gene-level analysis of clinical phenotypes (S1 and S2 Tables) and antibody subsets (**S3**)  A catalogue of genes identified for ACA-positive SSc in Whites as harboring SNPs at p<10−5 in either ImmunoChip or GWAS data.(XLSX)  Click here for additional data file
Genes (11): IRF4, STAT4, RNF40, TNPO3, IRF8, FCGR3B, SRCAP, PARVB, IRF5, PHKG2, FCGR2C

Column: pone.0189498.s008.xlsx-top_genes_GWAS_B_and_W-S8_Table_The_top_genes_identified_in_the_gene-level_analysis_of_GWAS_data_in_African_Americans_with_the_comparative_results_in_Whites
Caption: in African Americans (12 non-HLA genes but 11 regions due to the gene overlap, **S8 Table**)  The top genes identified in the gene-level analysis of GWAS data in African Americans, with the comparative results in Whites.(XLSX)  Click here for additional data file
Genes (10): SYBU, MRPL17, BCL11A, CHCHD6, PHF19, TRAF1, EBAG9, C5, SNAP91, SLC7A11
